Paper: PMC7476809
Gene lists read by software from the paper's tables and supplementary files (Rummagene). Names were converted to human gene symbols, whatever the organism studied; row order is not kept.

Column: main.nxml--Targets
Caption: the studies investigating the role of miRNAs associated with CRC development is depicted in **Table 1**  miRNAs involved in CRC developmentPDCD4MAP4K4, AKT2VEGFACCK2RGAB1KLF4RAP1BE2F1, SIRT1, FMNL2, E2F5, SNHG7SOX2FOXO4 and PDCD4PI3K, VCAM-1, CXCR4, VEGFA,IRS1, RhoAKRAS, MMP11 and PBX3calcium-sensing receptorNOTCH3Bcl-2K-RasFSCN1,LASP1CCNG2CDC42β-catenin,Rac1RASSF1ASTAT3GSPT1Fascin-1BMI-1mTOROnecut2IGF-IR,NOTCH1
Genes (15): CDC42 KRAS VEGFA RASSF1 KLF4 RAP1B STAT3 GAB1 BCL2 GSPT1 CCKBR PDCD4 NOTCH3 SOX2 CCNG2
